Paper: PMC12042302
Source: Rummagene, which extracts columns of genes from supplementary tables. Genes are given as human symbols even where the study used another organism, and not in the table's order.

Column: 12984_2025_Article_1636.nxml-Table_1-Level
Genes (5): C3 C4A C5 C6 C7
